Paper: PMC4924739
Source: Rummagene, which extracts columns of genes from supplementary tables. Genes are given as human symbols even where the study used another organism, and not in the table's order.

Column: oncotarget-07-14616.nxml--Kinase_3
Caption: bakuchiol indicated that Hck, Blk and p38 MAPK are inhibited by over 40% (Table **1**)  Kinase profiling of Bakuchiol (20 μM)LckLKB1LynMAPK1MAPK2MEK1MetMKK4MKK6MKK7βMLK1Mnk2MSK1MSK2
Genes (8): RPS6KA5 MAP2K1 MAP2K4 MAP3K9 MAP2K6 RPS6KA4 STK11 MAPK1
